Paper: PMC12568945
Source: Rummagene, which extracts columns of genes from supplementary tables. Genes are given as human symbols even where the study used another organism, and not in the table's order.

Column: 41598_2025_21502_MOESM1_ESM.xlsx-ALL_SHEETS-Target_Gene
Genes (7): SMARCA4 BRD4 WDR5 BTK SMARCA2 FKBP5 KRAS

Column: 41598_2025_21502_MOESM1_ESM.xlsx-ALL_SHEETS-POI_Difference
Genes (6): SMARCA4 WDR5 BRD4 FKBP5 SMARCA2 BTK
